Gene lists read by software from the paper's tables and supplementary files (Rummagene). Names were converted to human gene symbols, whatever the organism studied; row order is not kept.

Genes (22): CALR, CREBBP, TPMT, SMC1A, CYP3A4, CBL, JAK2, FLT3, STAG2, SRSF2, BCOR, KDM6A, KRAS, SH2B3, PHF6, EZH2, U2AF1, CSF3R, IKZF1, PTPN11, ASXL1, PDGFRA
Column: 13148_2020_923_MOESM1_ESM.docx-0-Gene_mutations
Caption: those received other treatments, although it was not statistically significant (P = 0.0546; Fig. **S1**)  Additional file 1: Table S1. Gene mutations of patients with r/r AML (N = 88*). Table S2. Baseline characteristics for patients undergoing gene mutation detection (N = 88). Table S3. Clinical responses of patients with different mutations. Table S4. Univariate models of overall response rate in patients with different mutations. Table S5. Next-generation sequencing of 127-gene mutation panel in r/r AML (Annoroad Gene Technology). Table S6. Baseline characteristics and outcomes for patients with detectable mutations (N = 76). Table S7. Study inclusion and exclusion criteria. Table S8. Definitions of events and end points [1]. Fig. S1 Overall survival curves for 43 patients who achieved CR/CRi. Data are categorized according to whether the patient underwent allo-HSCT. Abbreviations: allo-HSCT, allogeneic hematopoietic stem cell transplantation. Fig. S2 The overall response rate of patients with indicated mutations. Abbreviations: CR, complete remission; CRi, complete remission with incomplete blood count recovery; CEBPA-dm, CEBPA double mutation. Fig. S3 Percentage of patients who achieved and did not achieve CR/CRi among the 88 patients who underwent gene mutation detection. Abbreviations: CR, complete remission; CRi, complete remission with incomplete blood count recovery; CEBPA-dm, CEBPA double mutation. Fig. S4 Study design. Abbreviations: WBC, white blood cell count; G-CSF, Granulocyte colony-stimulating factor

Genes (12): RAD21, IDH2, NRAS, DNMT3A, TET2, IDH1, NPM1, WT1, TP53, GATA2, RUNX1, KIT
Column: 13148_2020_923_MOESM1_ESM.docx-2-Mutation

Genes (14): NRAS, WT1, DNMT3A, NPM1, KIT, IDH2, RAD21, CEBPA, TET2, TP53, GATA2, IDH1, YES1, RUNX1
Column: 13148_2020_923_MOESM1_ESM.docx-3-Mutation

Paper: PMC7466805
